Paper: PMC6838683
Source: Rummagene, which extracts columns of genes from supplementary tables. Genes are given as human symbols even where the study used another organism, and not in the table's order.

Column: mmc2.xlsx-Fingerprint_Similarities-LigandPrGene
Caption: 130, respectively to selected species ordered by evolutionary distance. Data in Tables S1 and **S2**  Table S2. Fingerprint Similarities and Jaccard Indices, Related to Figures 2 and S2
Genes (116): GRP WNT2 XCL1 TAC1 CCK GNRH2 CCL22 UCN2 NMS CCL1 CCL26 PMCH PTH ANXA1 CORT OXT UTS2 CALCB APLN PROK1 NPVF CCL28 CCL8 CXCL5 UCN3 CCL23 POMC PDYN PTHLH SST NPB GNRH1 CCL3 CXCL13 UCN CXCL9 CCL4 CXCL8 NPY NTS NMB KNG1 CCL27 WNT4 CRH GIP PROK2 APELA WNT1 CCL5 PPY CALCA GHRH CCL20 CXCL10 XCL2 CXCL16 PENK CCL24 GCG EDN1 ADCYAP1 PRLH AVP HCRT GAST PNOC CTSG GHRL KISS1 CCL7 SCT C3 AGT CX3CL1 NMU CCL25 NPFF CCL13 HEBP1 NPS DEFB4A CXCL12 CXCL1 UTS2B GAL CXCL6 WNT7B NPW WNT5A CCL19 TRH CXCL2 GALP C5 CCL17 EDN3 PYY QRFP IAPP CCL21 CCL2 PPBP CXCL11 CCL11 EDN2 CXCL3 WNT3A PTH2 VIP CCL16 TAC3 MLN CCL15 RARRES2 CCL14

Column: mmc6.xlsx-Peptide_GPCR_controls-Peptide_GPCR
Caption: to rapidly screen an additional 46 orphan/understudied and 27 known peptide-activated class A GPCRs (**Table S6**)  Table S6. Peptide Screening Data, Related to Figure 4
Genes (23): MLNR AVPR1B OPRL1 NPY2R NMUR1 PRLH MC4R AVPR2 OPRK1 OPRM1 NPFFR1 OXTR NPY1R NPY4R NPY5R AVPR1A NPS NTSR2 NPFFR2 MRGPRX2 OPRD1 NTSR1 NMUR2

Column: mmc7.xlsx-Peptide_validation_data-Receptor
Caption: All data represent mean ± SEM for 3–4 independent experiments, each performed in triplicate. **Table S7**  Table S7. Peptide-Receptor Validation and Variant Data, Related to Figures 4, 5, S4, S5, and S7
Genes (19): MLNR GPR55 MAS1 NPSR1 CMKLR2 GPR68 BRS3 NPY5R GPR176 NPFFR1 GPR15 GPR183 OPRD1 GPR161 MRGPRX2 GPR139 OPRK1 GPR17 MC4R

Column: mmc7.xlsx-Peptide_variant_data-Unnamed_0
Genes (5): GPR68 GPR15 CMKLR2 BRS3 GPR55

Column: mmc5.xlsx-Target_Selection-Unnamed_0
Caption: library containing 218 peptides was subsequently synthesized, including 55 known class A GPCR ligands (**Table S5**)  Table S5. Orphan Receptor Selection and Cell Line Controls, Related to Figures 4, 5, 6, 7, S4, S5, S6, and S7
Genes (89): GPR55 GPR52 GPR135 MRGPRF GPR63 GPR25 GPR6 GPR160 GPR45 GPR20 GPR42 GPR83 MRGPRX3 LGR6 GPR35 GPR27 GPR34 GPR15 GPR4 GPR171 MRGPRE GPR85 GPR149 GPR78 GPR132 GPR87 LGR5 MRGPRX2 GPR148 GPR84 GPR174 GPR26 GPR139 ACKR5 GPR19 GPR3 GPR32 GPR31 GPR17 GPR65 MRGPRX1 GPR75 GPR68 GPR39 TAAR8 GPR142 MRGPRD MAS1L GPR146 GPR153 TAAR2 GPR152 MRGPRX4 GPR21 GPR141 MAS1 GPR176 GPR22 GPR33 GPR12 GPR37L1 OPN4 GPR61 TAAR5 GPR183 GPR151 LGR4 OPN5 TAAR6 P2RY10 MRGPRG GPR119 GPR173 TAAR9 GPR161 GPR50 CMKLR2 GPR37 GPR18 P2RY8 GPR62 GPR101 BRS3 GPR88 OPN3 GPR162 GPR150 GPER1 GPR82

Column: mmc5.xlsx-Orphan_GPCR_sequences-Receptor
Genes (21): CMKLR2 GPR68 GPR55 ACKR5 GPR135 GPR3 P2RY10 GPR151 GPR32 GPR139 GPR19 GPR4 GPR83 GPR37 GPR39 GPR37L1 P2RY8 GPR176 BRS3 GPR15 GPR25

Column: mmc5.xlsx-Proposed_oGPCR_ligands_controls-Target
Genes (20): GPR39 P2RY10 GPR135 GPR4 P2RY8 GPR68 GPR151 GPR37L1 GPR176 GPR19 CMKLR2 GPR25 GPR139 GPR3 GPR55 GPR37 BRS3 ACKR5 GPR32 GPR15

Column: mmc1.xlsx-HumanGPCRLigands-Gene
Caption: ligand classes mediate physiological functions predominantly through GPCRs (67% and 64%, respectively; Figure 1A; **Table S1**)  Table S1. Human GPCR Ligands, Related to Figures 1, 2, S1, and S2
Genes (231): TACR3 GPR12 CMKLR1 C3AR1 SSTR2 ADRB2 CXCR1 LPAR3 HTR4 PTGER4 TBXA2R PTGDR MRGPRX1 HCRTR1 GPR119 GIPR NPY1R GPER1 MC5R ADCYAP1R1 NPY5R LTB4R2 HCAR2 MC1R ADORA2B GALR1 HTR1F HTR1A ADRB1 LPAR4 CXCR5 HRH3 NPY2R EDNRB GPR75 LPAR1 MCHR1 CXCR3 GRPR CXCR6 VIPR2 GPR6 CHRM3 CYSLTR1 GALR3 GALR2 NTSR1 NTSR2 HTR6 KISS1R PROKR1 HTR7 CXCR2 AVPR2 CCR5 GLP1R XCR1 TRHR CX3CR1 ADRB3 GRM5 GRM4 SUCNR1 CXCR4 CCR1 LPAR2 NPSR1 DRD1 BDKRB1 ADORA1 PTGIR GPR183 P2RY13 NMBR MLNR CCR6 TACR2 S1PR4 OXTR FZD2 RXFP3 HTR1E GNRHR NPY4R CHRM4 GRM6 CCKAR CHRM5 FZD6 PTGER2 PTGDR2 OPRD1 FSHR CCR3 MCHR2 ADRA2C NPFFR1 SCTR TACR1 MTNR1A ADORA3 CHRM2 CCR8 HTR1D GPR63 PROKR2 HCAR1 SSTR4 GPR87 DRD3 ACKR3 GCGR CCKBR HTR2C GPR32 NPBWR1 HTR2B HCAR3 HRH4 S1PR5 CNR2 S1PR1 GRM8 HCRTR2 AGTR2 GPR55 GHSR SSTR1 NPBWR2 OPRL1 P2RY11 LTB4R GPR174 TSHR AVPR1A CASR OPRK1 RXFP1 AGTR1 LHCGR OPRM1 HTR5A FPR3 P2RY14 APLNR C5AR1 CCRL2 ADRA1A GPR35 S1PR3 ADRA1D RXFP2 NMUR1 PTGER3 CRHR2 RXFP4 QRFPR HTR1B P2RY4 OXGR1 SSTR5 MC3R MRGPRD DRD2 CCR2 PTH2R GPR3 MC2R MC4R PTH1R NMUR2 EDNRA FPR2 NPFFR2 F2RL2 GABBR1 GPBAR1 HRH1 DRD4 HTR2A GLP2R P2RY2 GRM3 F2R CALCRL CYSLTR2 CCR9 GPR18 P2RY10 GRM7 FPR1 CHRM1 P2RY1 CALCR OXER1 PTGFR PTGER1 P2RY6 FZD1 BDKRB2 VIPR1 UTS2R CCR4 ADGRB1 CCR10 ADRA2A DRD5 ADORA2A S1PR2 GRM2 ADRA2B CRHR1 ADRA1B GHRHR P2RY12 LPAR5 PTAFR GPR107 GPR39 MTNR1B F2RL3 GRM1 AVPR1B TAAR1 LPAR6 SSTR3 HRH2 CNR1 GPR34 PRLHR CCR7

Column: mmc1.xlsx-HumanGPCRLigands-LigandPrGene
Caption: ligand classes mediate physiological functions predominantly through GPCRs (67% and 64%, respectively; Figure 1A; **Table S1**)  Table S1. Human GPCR Ligands, Related to Figures 1, 2, S1, and S2
Genes (118): WNT5A WNT7B GNRH1 RARRES2 TAC1 UTS2 CXCL3 ADM2 GIP CCL5 NPVF NTS CXCL5 APELA WNT1 PTH2 CXCL6 CCL4 MLN PRLH IAPP NMU CXCL16 CXCL13 CCL14 GNRH2 GHRH ADCYAP1 OXT WNT2 PMCH DEFB4A KISS1 C5 CXCL2 CXCL10 PROK1 CTSG EDN1 PTH UTS2B GRP CCL11 ANXA1 AVP CALCA HEBP1 CXCL9 CCL13 GCG PTHLH CCL16 XCL2 NPB PYY XCL1 WNT4 CXCL11 CORT CALCB PDYN VIP CCL1 PPBP GAL CCL24 UCN3 APLN NPFF UCN2 NMS CX3CL1 CXCL8 PNOC NMB CCL23 CCL15 WNT3A PROK2 NPW CXCL1 GAST CCL28 CCL21 PPY SCT POMC GALP CCL27 UCN CCL25 QRFP CCK CRH AGT CCL2 C3 HCRT TAC3 PENK ADM CCL26 CCL17 KNG1 CCL20 TRH CCL3 EDN2 GHRL CCL19 CCL8 NPY EDN3 SST NPS CXCL12 CCL22 CCL7
